Paper: PMC2821749
Gene lists read by software from the paper's tables and supplementary files (Rummagene). Names were converted to human gene symbols, whatever the organism studied; row order is not kept.

Column: IJCB2010-830307.nxml--Unnamed_0
Caption: “fluorogenic 5′ nuclease chemistry” because of its sensitivity, specificity, speed, and ease of handling. **Table 1**  List of TaqMan assays that reproducibly detect markers of UPRTarget geneGRP78HERPERP72WARSP58IPKEDEM1
Genes (6): DNAJC3 EDEM1 HERPUD1 HSPA5 PDIA4 WARS1
